Gene lists read by software from the paper's tables and supplementary files (Rummagene). Names were converted to human gene symbols, whatever the organism studied; row order is not kept.

Genes (39): MRAS LMO2 PRRX1 DNMT3A TRA COP1 FGF4 PBX1 CCNL1 RAB25 SDHC NCOA1 ALK FCGR2B RNASEL PIK3CB ZBTB16 PTGS2 TGFB2 PAFAH1B2 TPM3 TPR RHOU FOXL2 H2AX OLIG2 CHEK1 MUC1 GMPS CTDP1 CCNB1IP1 CDC42BPA PCSK7 AKT3 ABL2 ITSN1 OBSCN TNN LAMC2
Column: oncotarget-08-5069.nxml--Gene_name
Caption: copy numbers of these 39 genes was shown in Figure 4 and Supplementary Figure S**1**  The significantly different copy numbers of thirty nine genes in metastasis and non-metastasis groupsAverage CNTPM3MUC1RAB25SDHCFCGR2BPBX1PRRX1TNNRFWD2ABL2RNASELLAMC2TPRPTGS2TGFB2CDC42BPAOBSCNRHOUAKT3NCOA1DNMT3AALKMRASPIK3CBFOXL2GMPSCCNL1LMO2FGF4ZBTB16PAFAH1B2PCSK7H2AFXCHEK1CCNB1IP1TRA@CTDP1OLIG2ITSN1

Paper: PMC5354893
